Paper: PMC10103513
Gene lists read by software from the paper's tables and supplementary files (Rummagene). Names were converted to human gene symbols, whatever the organism studied; row order is not kept.

Column: 12906_2023_Article_3946.nxml--Gene
Caption: China. The cDNA obtained was subjected to PCR using primers designed for GPX4, ACSL4, TFR**1**  Primer sequences designed for RT-PCR (5′-3′)GPX1GPX2GPX3GPX4GPX6GPX8TFR1SLC7A11ACSL4COX-2VDAC1VDAC2VDAC3HMOX-1SLC39A14β-actin
Genes (14): ACSL4, GPX1, GPX2, GPX3, GPX4, GPX6, GPX8, PTGS2, SLC39A14, SLC7A11, TFRC, VDAC1, VDAC2, VDAC3
